Paper: PMC5737196
Gene lists read by software from the paper's tables and supplementary files (Rummagene). Names were converted to human gene symbols, whatever the organism studied; row order is not kept.

Column: bax078_supp_table_s1.docx-0-GENE
Caption: two GWAS (12, 13). Detailed information on the selected 58 SNPs is provided in **Supplementary Table S1**  Click here for additional data file
Genes (37): ABO ADAMTS7 ANKS1A APOB BCAS3 CXCL12 EDNRA FLT1 GUCY1A1 HDAC9 HHIPL1 IL6R JCAD KCNE2 KCNK5 KSR2 LDLR LIPA LPL MIA3 MRAS NOS3 PCSK9 PDGFD PHACTR1 PLG PLPP3 SH2B3 SMAD3 SMG6 SORT1 SWAP70 TCF21 TRIB1 UBE2Z WDR12 ZC3HC1

Column: bax078.nxml--GWAS_SNPs
Caption: Nineteen of the 25 SNPs in the region of CYP17A1-CNNM2-NT5C2 are eQTLs for USMG5 (**Table 4**)  Putative functional SNPs and corresponding motifs, eQTL and related transcription factors (Regulome DB score < 3)SPI1USF1POLR2AGABPABHLHE40CEBPBCTCFMAXRFX5RUNX3STAT5AHSF1NR3C1IN3AK20CREB1TAF1TCF12FOXA1FOXA2RBBP5ATF2FOXM1SP1MTA3SP11HEY1RESTZBTB7ATAF7BACH1MAFFMAFKTEAD4RAD21NFKB1ZNF263SMC3ZNF143TRIM28IKZF1TCF7L2EP300NFICSTAT1ARID3AJUNRCOR1SETDB1GATA1GTF2F1FOSJUNDEBF1,E2F6KDM5BMXI1MYCWRNIP1NFKBNFYBTAL1PAX5GATA2TCF4FOSL2EGR1ELF1RXRACHD2FOSL1ELK4POLR3ASIN3AHNF4GHNF4AHDAC2TFAP2ATFAP2CBATFBCL11AMEF2ASTAT3IRF4EBF1CDX2ARMYBL2MAZTBPYY1HMGN3NFYAIRF1PMLEZH2JUNBUSF2CREBBPZEB1TFAPC2ETS1SMARCC1RFX3SMARC4SMARB1CTCF, ETS1E2F4NRF1SREBF1TBL1XR1ZNF217E2F1HDAC1ESR1GATA3NR2F2
Genes (15): ABO CXCL12 JCAD KCNE2 LPL MIA3 PLG PLPP3 SMAD3 SMG6 SORT1 SWAP70 TRIB1 UBE2Z WDR12

Column: bax078.nxml--Gene_Locus
Genes (33): AS3MT C8B CELSR2 CNNM2 COL4A2 CXCL12 FES GGCX GIP HHIPL1 ICA1L IL6R JCAD LIPA LPL MAT2A MIA3 MTERF1 NBEAL1 NT5C2 PLG PLPP3 SMAD3 SMG6 SNF8 SWAP70 TMEM121B TOMM40 UBE2Z VAMP8 WDR12 ZC3HC1 ZPR1

Column: bax078.nxml--eQTL
Genes (17): ATP5MC1 ATP5MK FAM117B FES GGCX GIP LIPA LPL PLG PLPP3 PSMA5 PSRC1 RAPGEF6 TAGLN TOMM40 UBE2Z VAMP8

Column: bax078.nxml--Motif
Genes (62): AIRE AR CTCF DUXA EFNA2 ELK1 ELK3 ELK4 ERF ERG ESR2 ETS1 ETV1 ETV2 ETV3 FIGLA FOXA1 FOXJ2 FOXP1 GATA1 GTF2I HMGA1 HNF1A HNF1B HOXA13 HOXC11 HOXC13 HOXD9 HSF1 JDP2 MAF MAFB MAFK MECP2 MZF1 NFKB1 NR3C1 NR3C2 NRL PATZ1 PPARA PRDM1 RELA REST RREB1 SCRT1 SP1 SP4 SPI1 SRF SRY TBX15 TBX20 TCF3 TEAD1 TEAD3 TRIM63 WT1 XBP1 ZNF219 ZNF35 ZNF740

Column: bax078.nxml--Protein-binding
Genes (108): AR ARID3A ATF2 BACH1 BATF BCL11A BHLHE40 CDX2 CEBPB CHD2 CREB1 CREBBP CTCF E2F1 E2F4 E2F6 EBF1 EGR1 ELF1 ELK4 EP300 ESR1 ETS1 EZH2 FOS FOSL1 FOSL2 FOXA1 FOXA2 FOXM1 GABPA GATA1 GATA2 GATA3 GTF2F1 HDAC1 HDAC2 HEY1 HMGN3 HNF4A HNF4G HSF1 IKZF1 IRF1 IRF4 JUN JUNB JUND KDM5B MAFF MAFK MAX MAZ MEF2A MTA3 MXI1 MYBL2 MYC NFIC NFKB1 NFYA NFYB NR2F2 NR3C1 NRF1 PAX5 PML POLR2A POLR3A RAD21 RBBP5 RCOR1 REST RFX3 RFX5 RUNX3 RXRA SETDB1 SIN3A SMARCC1 SMC3 SP1 SPI1 SREBF1 STAT1 STAT3 STAT5A TAF1 TAF7 TAL1 TBL1XR1 TBP TCF12 TCF4 TCF7L2 TEAD4 TFAP2A TFAP2C TRIM28 USF1 USF2 WRNIP1 YY1 ZBTB7A ZEB1 ZNF143 ZNF217 ZNF263
